Paper: PMC11221097 (part 2 of 2)
Gene lists read by software from the paper's tables and supplementary files (Rummagene). Names were converted to human gene symbols, whatever the organism studied; row order is not kept.

Column: 12967_2024_5415_MOESM1_ESM.xlsx-Supplementary_Table_2-Supplementary_Table_2_Neutrophil-related_gene_sets
Genes (36): PECAM1 OLFM4 CEACAM8 ARG1 PRTN3 SELL CD47 CXCR4 FLT1 TLR4 TLR9 FCGR3A ITGB2 CD33 ITGAM CD177 ICAM1 CXCR2 TLR8 CD63 CXCR1 SPN CD86 TLR5 MME ELANE ITGA4 ITGAX CD14 TLR2 IL17RA CD24 TLR7 FUT4 PTPRC CCR7

Column: 12967_2024_5415_MOESM1_ESM.xlsx-Supplementary_Table_6-Supplementary_Table_6_The_Pearson_s_correlation_analysis_on_Neutrophil-related_and_PCD-related_genes
Genes (40): LY6G5C SPN LY6G5B PRTN3 CD14 TLR7 CD47 FCGR3A PTPRC CXCR4 SELL TLR8 CD33 IL17RA CXCR1 ITGAX ICAM1 CCR7 ARG1 TLR2 ITGA4 CD86 CEACAM8 FLT1 ITGAM TLR5 HLA-DRA ELANE MME PECAM1 CD24 HLA-DRB1 TLR4 HLA-DRB4 HLA-DRB5 CXCR2 CD63 OLFM4 CD177 HLA-DRB3

Column: 12967_2024_5415_MOESM1_ESM.xlsx-Supplementary_Table_6-Unnamed_1
Genes (1327): AP3M2 ULK1 NPC2 CHMP4B SNX32 EDA2R LAT2 UNC5B MAPK15 SPIB CARD11 CDIP1 CRADD LAMTOR1 BST2 GM2A MYO5A TMEM106B NTRK1 ITGA4 NAGPA RHOG TLN1 SESN1 DNM1L PRKN PPT1 ARPIN SREBF1 HMCN1 IKBKE CPT1A SIGLEC14 NGFR MLLT11 EYA3 ATG14 ZC3H12A YWHAQ PCGF2 RAB3A DIDO1 HTR2B NOTCH1 ABHD4 LAMP1 NONO SRC CD74 CX3CL1 CTTN FCGR2B RETREG3 HRG VPS37A CTSS PINK1 AFP XIAP KIT PTGS2 LAMTOR3 AP3B1 HYOU1 ACTB IGF2R ARMC10 NTRK2 CLTCL1 IFI27 FGA RNF183 F2RL2 SH3GLB1 LAPTM5 TCIRG1 CEMIP DBH NFKBIA AP1S3 PPP2R2D TP53INP2 ANKRD13C FZD5 PRDX2 SP1 GCLM PLEKHM2 HAVCR2 CPLX2 PIP4K2C PPARD CUL1 ACTG1 F3 ARF1 WDFY3 CTSH SYTL4 S100A13 SFRP2 IL18 NCOA4 SNRNP70 ACP2 NFIL3 NCK2 ATP6V1C2 KCNN3 UBB STING1 GAA AP1M2 MAP2K5 MUC1 MKNK2 MCOLN1 CCDC25 PLAU FASTK SCARB2 CTSF PPP2CA EIF2AK3 GPSM1 AP3M1 PAFAH1B2 SYK HEXB HSPA8 CLNK LAMC2 TLK2 MFSD8 PIP4P1 SNX4 ASAH1 PIK3R2 PAK1 EPO HYAL2 GLI2 E2F2 CLEC6A SIRT3 CCAR2 PADI4 H2AX RNF5 HUWE1 FASLG STK4 WDR24 MRGPRX2 SPP1 OPA1 VPS4A IL4 TRADD GLUD1 SFN CDH2 CLEC16A SSTR3 FUCA1 ITGB3 CRH IL10 CD24 YWHAG TRIML1 PRKAA2 CLTA IL6 ATP6V1C1 PTAFR SNW1 FGB ILK TNFRSF1B UMOD HMGA1 FBXO7 LGALS3 ITGAV CRYAB WASF2 DAP3 RB1CC1 ITPRIP ACTN4 MFF EEF2K GAB2 TFDP2 PIDD1 MAPK11 ZDHHC3 EIF2AK4 WASL TMEM39A USP13 MAN2B1 PHIP PPP2R2A TMEM150B STAT3 ATP10B NCK1 PLAUR RHOB UFL1 ADRA1A ZEB2 AP4B1 CRIP1 RRAGD BECN1 NMT1 IL33R SEPTIN4 AP3S1 GATA1 CEACAM1 NPRL2 TRAF2 ZNF32 CLU TEX264 PRKCA DNAJC10 PLEKHM1 TPCN2 MAPK8IP2 ITGAM CASP5 VDAC2 CDK11A SCFD1 UFM1 PRKACA CD151 PLK3 TRAP1 CASP10 IKBKG CASP8 CAV1 ATP6V1G2 SLC3A2 IRF2 MCL1 TP63 PSME3 STK11 GPBAR1 MUL1 CBL RHOA LRSAM1 SFRP1 ZBTB7A GOLGA2 TAF9B HTT MTOR MSH6 RAB39B CYBB NAT1 TGFBR1 MAP2K1 BLK CCN1 MFN2 ATM SMCR8 TWIST1 ASAH2 ARRB2 NFE2L2 PBK PRKAA1 SIK1 ATP2A1 SNAPIN LPAR1 PDCD10 CLN3 AKT3 BRAF ORMDL3 TRIM31 RBCK1 ATP6V1E2 BRK1 MAP1LC3C POU4F2 ACP5 GATA2 SST PTEN TGFB1 FXN BAD RPL11 GNPTG EZH2 LIPA CCDC178 GGA3 LTF INCA1 HSPB1 CSF2 TPT1 SUMF1 PTTG1IP IL17A E2F1 ANGPTL4 LDLR CD5 RUBCN LCP1 EPHA2 PRKAG2 CUL5 WDR41 RIPK2 DDIAS PLCG1 PTK6 VPS35 TLR8 RAB7A FGL2 TMEM161A ATP6V1E1 LY96 FGFR1 PLG CASP6 SKIL WNT4 DNAJA1 CUL3 HAX1 VAMP7 EIF4G1 SCAF11 CEACAM6 EGFR TKT CLEC7A PRODH CDC37 SPAG9 SDCBP HMGB2 IRAK4 IFNB1 TFPT EP300 SFPQ ATG13 CCR7 CTSB AGT TSG101 MMP2 ZMYND11 CALR CDK11B EXOC8 TMEM39B CLEC4E IQGAP1 G0S2 PTHLH MAPK8 HGS ZNF385A MPO MAP1LC3B BCL2L12 CD28 NLRC4 ATG101 MLST8 ZC3HC1 C5AR1 PELI3 SELPLG SMAD3 AUP1 NDUFS3 CX3CR1 FOXO1 RUBCNL SELENOS PTPMT1 PARP1 PDX1 SLC11A2 LCK BIRC3 PRKCQ USP36 ZSWIM2 ENO1 NOX1 SESN2 PIK3C2A STYXL1 MAPK1 FAIM2 ABL2 ACVR1B ATG2B FER GSDMC PTK2B BBC3 SH3RF1 SNX16 QSOX1 IFI27L2 MYC SNX5 RRP8 MTCL2 ATP6V0A2 VPS33B GCC2 CLTC RUFY4 RAB3GAP1 SESN3 BORCS5 GDNF PAK2 MAPK8IP1 SPHK2 AP1G1 IL10RA LEP PLEKHF1 PARK7 NUPR1 CREB3 ATP6V0A1 PERP KEAP1 OSBPL7 SCOC MTCL3 EXOC4 TAB3 HERPUD1 DEPP1 SKP2 RHOT1 SNAI2 TBK1 MYH9 CFLAR ATP6V1G1 KRT8 TRIM13 SIAH1 IL7 TPD52L1 KDM4A MTMR9 YWHAE NBN JUN TLE1 GNPTAB CTSW DAPK1 VAMP8 C3 FES CAMP CCL2 BDKRB2 SYVN1 AP3D1 PRKCD FBXW7 CXCL2 EDIL3 PJVK GUSB S100A4 NOS3 CEACAM5 TXNDC12 NDEL1 P4HB BIRC5 BNIP3 LMO3 RANBP9 CAMKK2 NCKAP1 EPHB6 NLRP6 CHMP7 FYCO1 IDS RHOT2 YBX3 UVRAG ANXA5 SLC35F6 DNAJB1 EGF SERINC3 BRCA2 SNAI1 BIK SVIP STK3 KLF12 TMEM102 ATG5 FAS MFN1 PSAP FGR ADCY10 CASP9 MAPT ERBB3 PDK2 BNIP3L RNF186 ITGA3 RPL26 ITGA6 PRKAB1 DEPTOR CUL2 IL5 BMF LYN SORT1 PAK3 CTH TOPORS THBS1 RPN1 HDAC1 FHIT CD70 BMP4 STK24 FAM162A YWHAH MTM1 ACTN1 GSDMB HIP1 USP10 KRT10 WDR35 SGPP1 RETREG1 ICAM1 NLRP2 RAB8A CPTP COA8 GALC ARL6IP5 PLAT SIAH2 GABARAP SPTLC2 SLC25A5 PPM1F TIRAP TBC1D25 MSX1 IGF1 MAPK9 GSKIP LARP1 HK2 HSPB8 CSNK2A1 SEMA7A RALB PIK3CD LRP1 LAMA3 GGA2 MSH2 LGMN CREB3L1 RIPK1 M6PR TNFRSF10B PTGIS CXCR4 EEF1A1 ING2 MAPK3 NHERF1 ATP6V0C CTNNB1 PRKDC LAMP2 NLRP7 DDX3X FOXK1 PPP3R1 GNS HGSNAT TBC1D14 PDCD4 CD44 DIABLO SGMS1 TAF9 EYA2 ZNF304 MARCHF7 TNFSF12 CD164 S100A12 UBQLN2 PEA15 BRSK2 SUCNR1 RRAGB TRIM22 SIRT2 URI1 DCC HMOX1 CASP12 ARHGEF7 TRIM6 EXOC7 CPEB2 ITGA8 PIM2 BMPR1B HTRA1 LPAR3 MGAT5 SMG1 SIRT1 PIP4K2B IKBKB NOG P2RX4 ZNF205 ERBB2 CLN5 IFI16 DRAM1 IVNS1ABP TIMP3 PARP2 FNIP2 MNX1 NGF MTA1 FOXO3 TRIM32 MMP11 AKT1 KXD1 HSPA1B BCLAF1 CSNK2A2 AATF P2RX7 MSLN RASIP1 COL2A1 UNC13D CTSZ LTBR DNASE2 MILR1 S100A8 BCL2A1 CHGA VDAC1 GDF2 POLB TLR2 ANGPTL2 ETV4 TRIM21 HGF CYFIP1 RNF41 MAP3K5 HIP1R TPP1 HSP90B1 CEACAM3 VTN ATP6V0E2 PIK3R1 PDIA3 CEBPB GLB1 ARL8B CFTR PIP4K2A ATP6V0B BID QARS1 RAD9A SREBF2 TRIM5 RAF1 STX4 IL2 FGFR3 PPP2R5A CCL4 SERPINE1 ERP29 NR4A2 STK25 RHEB BTK TRAF7 CSPG4 IL1A GALNS PLK1 NME5 SNX6 NFATC4 SOD1 LAPTM4B TRIM34 LAMP3 FGF2 LAMTOR4 IL1RAP SELP CTSL HINT1 CALCOCO2 MIF BRCA1 SOD2 PPP2R1B BCL2L1 DRAM2 TSPO KLHL22 NAGA APPL1 TRIML2 BAG5 TRIB3 PLAGL2 CHMP3 HIPK2 AR PTPRC NQO1 NAPSA BAG1 GHITM DAPK2 EYA4 AIFM1 TMEM117 UBE4B KITLG DDIT4 ELAPOR1 PROCR MNT TMEM14A MMP13 ATG2A GGCT RAB3GAP2 TYROBP ITM2C PRKAB2 HYAL1 MAPK7 RELA AMBRA1 VPS26A HDAC6 MTMR3 WASHC1 GPR137B NFKB1 BCL2L10 PSMD10 GPR137 ITGA5 AP4E1 VPS33A FTH1 CASP3 ABCB9 MAEL TSLIG3A NLRP1 ATF4 CASP4 PMAIP1 CASP2 ARHGEF2 EXOC1 CDK5 GAPDH ENTPD4 DCN KDR SHH TLR7 CHMP4C DYRK2 VPS26B C9orf72 CIB1 RPS27L DEDD TP53INP1 C3AR1 CCL5 MLH1 ATF3 HIF1A CTSD IDUA CTSA RAC2 BMP6 PHB2 HRK AP1S2 IL13 FEZ1 GSDMD CD63 POU4F1 ELANE CISD2 FIS1 DEDD2 RTKN2 ERN1 TNFSF10 AEN TMEM59 GSK3B PDGFRB PIK3CB ATG7 TLR3 NTF3 USP33 PPP1CA GSDMA TLR4 DAP IL13RA2 FEM1B ERO1A MYBBP1A GFAP IFNG SORL1 PTGDR GSK3A BOK ELL3 DDRGK1 TFDP1 ITGB1 FTL SLC7A11 NLE1 ZKSCAN3 SGSH EYA1 PRKRA ING5 PRKAG3 DEPDC5 SCG2 CTNND1 KLF2 NANOS3 AP1M1 DELE1 BCL3 NRAS DAPL1 CTSG UBA5 AP3B2 PKM ZMPSTE24 ROCK1 XBP1 CAPN1 BCAP31 PIK3C3 NOC2L PLA2G15 CLTB MTMR4 CASP8AP2 CCN6 PSEN1 SP100 ABHD2 ATP6V1D SH3BP4 SLC2A1 ERN2 MDM2 SIRPA ITGB4 CTNS RB1 WDR6 LACRT FOXF1 TREM2 FERRY3 CHAC1 ATP5IF1 ACER2 NEDD4 FGG RPS6KB1 GGA1 DNASE2B IRF1 PTPN11 SATB1 HSP90AA1 ORAI1 PPP1R13B TNFRSF12A IL6R UBQLN1 VNN1 PIK3R3 PRKAG1 ATP6V1B1 LAMB3 CXCL1 WIPI2 SENP1 UACA ELK1 PTRH2 MT3 KIF1B GNAI3 CDKN1B KAT8 YWHAB CDKN3 AP4M1 COL4A2 LAPTM4A AZU1 GZMB CHCHD10 CTSC MAP3K7 PYCARD PPP2R1A PPP1R15A LTB4R2 S100A9 JAK2 ADORA1 KDM3A FAF1 TP73 ADRB2 RIPK3 PDCD5 CD177 TGFB2 AP1B1 CDH3 TRIM38 LYZ PRTN3 CXCL8 SLC17A5 HNRNPK ATP6V1H TICAM1 PLA2G3 STXBP1 LAMTOR2 AVP BCL10 ACVR1 P2RX1 CLDN1 AP1S1 MAPK14 BIRC6 TNFAIP3 RFFL MAP1LC3A IL20RA TRIM39 MID2 NLRP3 IL1B KDM1A ERCC4 PIAS4 ATF6 PAK5 DDX5 RPS7 FIGNL1 HRAS PTPN1 ADGRE2 NOL3 ACAA2 PRP4K BAG6 PRKD1 CD3E CA9 CD38 TRIM68 TNFRSF10C CAPNS1 INHBA BLOC1S1 PIK3CA TRAF1 DEF8 SNAP23 CTSE PDK1 IL12A TP53 KL PARVB NAGLU NEU1 VPS13D INHBB NKX3-1 RNF34 BLOC1S2 YAP1 HEXA IRGM CCK COL13A1 ABCA2 AGA ATP6AP1 LGALS12 CDH1 TIMM50 CDK5R1 ANXA6 BSG APAF1 EEF1A2 TERT CYP1B1 UBQLN4 KRAS VEGFA CAT BCL2L14 TMEM150A SCN2A DNASE1 CD274 MEGF11 NOX4 UCHL1 RNF152 TIGAR DDIT3 MAVS PPIA RAB34 MYD88 RRAGA WAC RMC1 RPS3 IGF1R CSF3 MNDA TSC1 MADD BDNF IL36RN LZTS1 NACC2 ATP6V0D2 FZD9 MELK TRIM27 BRMS1 NOD2 GPX4 MCOLN3 CXCL12 ZNF622 GSTP1 AGTR2 USP47 KRT18 OPTN FOXK2 S1PR2 CHUK UFC1 VPS13C AIM2 TNFRSF10A PDGFB GBA1 TLE5 CTSK ATP6V1A CDKN2D PPIF STXBP2 PTPN22 SHISA5 BCL2 FADD MPV17L ATP6V0D1 ZFYVE16 IFI6 GATA4 CUL4A SRPX FLCN DAXX HPS6 TM2D1 YWHAZ GNAI2 TP53BP2 GLO1 RAC1 ITGA2 CDCP1 DAB2IP TRIM8 CD300A HIPK1 SIVA1 BORCS6 PSAPL1 GRINA MTDH PML LRRK2 TIMP1 TPM1 USP30 TMEM109 RBL2 CIDEB STRADB SUPT5H MET FBH1 CD84 LGALS8 SHC1 GFRAL HSPA1A ABL1 DDX47 TRIAP1 ATP6V0E1 STUB1 PTPN2 CD68 SMPD1 SGK1 BCL2L15 LEPR HERC1 ERCC6 ARSG DOCK1 PTGDS CTSO FASN MOAP1 PLK2 OLFM3 ARSA LGALS9 DPF2 PRDX4 SOCS3 USP28 MMP9 PRELID1 CTSV UBE2C ZEB1 BMP5 SGPL1 TNF JMY PPP3CC PIH1D1 PRKCI CYLD SELENOK NRBP2 GRHL2 WDR81 SLC11A1 PHLDA2 NR4A3 PAK4 CCL3 CCN2 TFEB PIK3CG CASP1 PAWR NPC1 NOTCH3 IL4R PPARG SMAD4 TMC8 IL19 SNCA TPCN1 DAPK3 FCAR PHLDA3 SYNPO2 ABI2 RET POLDIP2 CD27 PHF23 ATP2A3 CYCS TMBIM6 FAIM TSC2 MANBA KIF25 MEFV WWOX MAP6 CAAP1 ATP13A2 PDK4 BAG3 LAMTOR5 TNFRSF1A TMEM150C SPTLC1 MAZ TRIM14 PIN1 RPTOR PF4 PTH LGALS1 RRAGC TUBB3 MTMR8 BAX CCND1 NOD1 CHMP2A FGF10 CHMP6 SERPINA1 ATP6V0A4 ATP6V1B2 GLA SIK2 CHMP2B ITPR1 IL33 HTRA2 BAK1 TRIM65 SPINK1 HIC1 EIF4G2 UBE2K FN1 GPER1 KAT5 HRC LATS1 FBXL2 TCF7L2 CD14

Column: 12967_2024_5415_MOESM1_ESM.xlsx-Supplementary_Table_7-Unnamed_3
Genes (272): CEP55 DYSF TET3 C3AR1 CCL25 RYR2 CXCL2 MMP9 SULF1 PI3 SMAD4 ZFP36 NMU FSTL3 TGFB1 GNPTAB PRKAR1A GAS6 TIMP1 PTGS2 CCR1 CDKN1A SPP1 NR2C2 HIF1A PPP2R1A FPR1 ADAMTS1 LIPT1 DLAT PROK2 CUX1 THBS2 CSF2RB MTF1 IL1RN KDM5D LIMS1 GRPR EFEMP1 ITLN1 CELF2 FOS JAK2 SYTL2 GBA2 LCN2 IRS2 FYN ATM TLR2 CAMKK2 NAMPT CA4 HBEGF CD53 ACOX1 SDCBP NR4A1 AQP9 SMUG1 S100A12 UHRF1 HSPA1B GLS HTR2B WWTR1 NR4A3 GZMK SH2D1B CCL5 TCN2 VNN2 ADORA3 NRG1 LILRB2 YTHDC2 ADM SLC2A3 IL1R1 DDIT3 FBLN1 LPL B4GALT5 CDKN2A NARF IGLON5 HSPA6 C12orf75 IL1A PTAFR ITGAM DECR1 ICAM1 CSF3R TNF ADGRG3 CALU LIAS CEACAM8 TSC22D2 CDC42 MAPK8 CRISPLD2 CEBPD THBD NR4A2 SIRT1 SERPINE1 PYGL SERPINB2 KDM6B RBM15 SERPINA3 ASAH1 CD163 FASLG CH25H ACTR2 MEGF9 CHUK CDCA7 SEMA6A SPTLC2 IL18RAP FN1 FMR1 TET1 GPCPD1 SRC ALOX5 LGALS3 CBLB ZBTB33 PIK3CA GNB1 AK5 ULK1 RPL9 YIPF3 SELP LAT2 CD34 ATF3 DNMT3B GPR15 IL1B NCOA7 DEGS1 SERPINA1 CLEC2D RAB7A ARG1 IGF2BP1 LCK BST1 IRAK3 NFIL3 NPBWR1 PTPRC FTO RPL26 MCEMP1 PLG GRB2 MXD1 TFEB ACSL1 RNASE1 PLAUR ZYX NEU1 MYL7 GTF3C2 DUSP1 MBD3 TBX3 IL1R2 EIF1AY METTL3 HSPA1A IL17A BCL6 BDKRB2 CXCL8 PTX3 NFKBIA RORA SPHK1 GABARAPL1 GPM6A CD14 CAV1 PLA2G12A SYTL3 MAPK3 SIGLEC9 S100A8 S100A9 KLRC4 JUN CTSD BDKRB1 CX3CR1 LRRC25 EDN1 PPBP TNFAIP6 SYNM C8B FPR2 TP53INP2 DHRS13 UHRF2 MGP LAMP2 PRDX6 CCL20 TRIB1 HSP90AB1 LRG1 OLR1 HRH1 CNN2 ETS2 HP PHC2 FADS2 KISS1 ORM1 ASB13 F2 MMP25 HNRNPA2B1 MAPK1 HCAR3 SPARC CXCL1 ITGB2 IER3 KLRD1 VIM MLYCD SRSF1 GPX7 STAT3 WDFY3 VPS8 LMX1A TPM3 BMP6 BTG2 TLR4 MYD88 IL6 PSAP FCER1G KLRC2 PTEN LRRN3 PDHB MAX NTHL1 TACR3 SOCS3 MMP8 BCL3 CLEC4D ADD3 MAPKAPK2 MMP3 LTF
